Gene lists read by software from the paper's tables and supplementary files (Rummagene). Names were converted to human gene symbols, whatever the organism studied; row order is not kept.

Genes (16): BRD4, SMARCD1, PHF12, U2SURP, SART1, RCOR1, CTR9, HCFC1, DDX42, GRHL2, EHMT2, AR, JMJD1C, KIF4A, PCF11, MED6
Column: mmc3.xlsx-Table_S2-Gene_Name
Caption: Supplemental Table S2

Paper: PMC8050775
